Paper: PMC6980529
Source: Rummagene, which extracts columns of genes from supplementary tables. Genes are given as human symbols even where the study used another organism, and not in the table's order.

Column: pone.0228206.s002.docx-0-Nearest_gene
Caption: Summary statistics of AD (**S2 Table**)  Summary statistics for Mendelian randomization analysis of potential causal effect of Alzheimer’s disease on periodontitis.(DOCX)  Click here for additional data file
Genes (20): ABCA7, ACE, APOE, BIN1, CASS4, CD2AP, CLU, CR1, ECHDC3, EPHA1, FERMT2, HLA-DRB1, INPP5D, MS4A2, NYAP1, PICALM, PTK2B, SLC24A4, SORL1, SPI1
